Paper: PMC7903393
Gene lists read by software from the paper's tables and supplementary files (Rummagene). Names were converted to human gene symbols, whatever the organism studied; row order is not kept.

Column: etm-21-04-09760.nxml--Gene_name
Caption: relative quantification (24). Sequences for qPCR primers for all targeted genes are listed in **Table I**  Specific primers used for amplification of targeted genesBAXCaspase 3TFF1TFF2TFF3MUC5ACFGF7GPR109AGPR43GPR41GAPDH
Genes (10): BAX FFAR2 FFAR3 FGF7 GAPDH HCAR2 MUC5AC TFF1 TFF2 TFF3
